Paper: PMC7758122
Gene lists read by software from the paper's tables and supplementary files (Rummagene). Names were converted to human gene symbols, whatever the organism studied; row order is not kept.

Column: 6134098.f1.docx-0-Supplementary_Table_S1_Targets_gathered_in_PubChem_Binding_DB_and_TCMSP_2
Caption: Supplementary Table S1: targets gathered in PubChem, BindingDB, and TCMSP. Supplementary Table S2: network topological parameters of CTN. Supplementary Table S3: target-pathway relationships of potential targets of RDNI. Supplementary Table S4: network topological parameters of TPN. Supplementary Figure S1: HPLC spectra of RDNI at 237 nm (a) and 324 nm (b)  Click here for additional data file
Genes (68): ABCC2, ADRA1A, ADRA2A, ADRA2B, ADRA2C, ADRB1, ADRB2, AKR1B1, AKR1B10, ALOX15, ALOX5, ALPL, APP, BCL2, CA1, CA12, CA13, CA14, CA2, CA3, CA4, CA5A, CA5B, CA6, CA7, CA9, CTRB1, DPP4, EGFR, EGR1, ESR2, F10, FXN, GAA, GABRA1, GABRA2, GABRA6, GAP43, GAPDH, GCG, GFER, GLS, GRIA2, GSTM1, GSTM2, HMOX1, HSP90AA1, HSP90AB1, ITGA4, LTA4H, MAOA, MAOB, MCL1, MMP1, MMP2, MMP9, MPI, NOS3, PLAU, PLB1, PRKACA, PRSS1, PTGS1, PTGS2, PTPN1, SLC6A2, SLC6A3, TK1
